Source: Rummagene, which extracts columns of genes from supplementary tables. Genes are given as human symbols even where the study used another organism, and not in the table's order.

Genes (247): ABLIM3, ACTN1, ADH1B, ALDH1A1, ALDH3B1, ALDOA, ALDOC, AMHR2, AMY1A, AMY1B, AMY1C, AMY2A, AMY2B, ANPEP, AOX1, APPL1, ARHGEF4, ARPC5L, AURKA, BIRC5, BMP2, BMP4, BUB1, BUB1B, C1GALT1, C3, C4BPB, C5, C6, C7, CACNA2D2, CACNB2, CAPN2, CBLC, CCL14, CCL15, CCL20, CCL21, CCNA2, CCNB1, CCNB2, CCNE1, CCNE2, CD1D, CD1E, CD36, CD37, CD46, CD55, CDC20, CDC25C, CDC45, CDC6, CDH3, CDK1, CDKN2D, CFL1, CHEK1, CHRM3, CKS1B, CLDN18, CLDN4, COL11A1, COL4A1, COL5A2, COL6A6, CP, CX3CR1, CXCL12, CXCL5, CYCS, CYP2C18, CYP2C9, CYP2S1, DMD, DSG2, DUSP10, DUSP4, EDAR, EFNA1, EFNA5, EFNB1, EFNB2, EGF, EGLN3, ENO1, ENPP1, EPHA2, EPHA4, EPHX1, EZR, F11, F11R, F5, F8, FGF12, FGFR1, FLNB, FLT3, FMO1, FN1, FZD5, G6PC2, GALNT12, GALNT3, GALNT5, GAPDH, GCNT1, GCNT3, GFUS, GHR, GPI, GSTA1, GSTA2, GSTA4, HK1, HK2, HMMR, HSPA1A, HSPA1B, IGF1, IGFBP3, IL1A, IL1R2, IL1RAP, IL7, INHBA, INS, ITGA1, ITGA2, ITGA3, ITGA6, ITGB1, ITGB4, ITGB6, ITPR3, JAM2, JUP, KLK3, KLKB1, KRAS, LAMA3, LAMB3, LAMC2, LDHA, LIFR, MAD2L1, MADCAM1, MAP2K4, MAP4K4, MAPK8IP2, MCM4, MET, MKNK1, MMP1, MPZL1, MYL12A, NCAM1, NECTIN2, NEGR1, NGFR, NLGN4X, NRCAM, NTRK2, ORC6, PAK1, PAK3, PDGFD, PERP, PFKFB3, PFKP, PGK1, PGM2L1, PLA2G1B, PLAT, PLAU, PLAUR, PMAIP1, PPARG, PTGS2, PTPRR, PTTG1, PVR, RAC1, RALA, RDH10, RPE, RRAS, RRM2, SDC1, SELP, SEMA3G, SEMA4B, SEMA6A, SEMA6D, SERPINB5, SESN1, SFN, SLC2A1, SLIT3, SLK, SORD, SRD5A3, ST3GAL1, ST6GALNAC1, STS, SV2B, TCF7, TCF7L2, TFDP1, TFRC, TGFA, TGFB3, THBS2, THBS4, TK1, TNFRSF10A, TNFRSF10D, TNFRSF11B, TNFRSF21, TNFRSF6B, TNXB, TPI1, TRAF4, TTK, TTN, UGT1A1, UGT1A10, UGT1A3, UGT1A4, UGT1A5, UGT1A6, UGT1A7, UGT1A8, UGT1A9, UGT2A3, UGT2B15, VASP, VAV3, VCAN, VCL, VEGFA, WNT2, WNT5A, XDH, YWHAZ, ZBTB16
Column: bjc2017165x1.xls-pathway_detail-Unnamed_1
Caption: Click here for additional data file

Genes (503): ABAT, ABCA3, ABCA8, ABCC6, ABCC8, ABCC9, ACTN1, ADAM9, ADAMTS5, ADM, ADORA2B, AGFG1, AHSA1, AKAP7, ALB, AMHR2, AMIGO2, ANG, ANGPT2, ANGPTL2, ANLN, ANXA2, AOX1, APLP1, APOL2, APPL1, AQP1, AQP5, AQP8, AREG, ARFIP2, ARHGAP27, AS3MT, ATP2A3, ATXN7, AURKA, BACE1, BARD1, BCL10, BIK, BIRC5, BLM, BLZF1, BMP2, BMP4, BNIP3, BPNT1, BRCA1, BRSK2, BTG2, BUB1, BUB1B, C1GALT1, C3, C4BPB, C5, CACNB2, CADPS, CAP1, CAPN5, CBFA2T3, CBLC, CCK, CCL14, CCL15, CCL20, CCL21, CCNA2, CCNE2, CD164, CD1D, CD36, CD37, CDC20, CDC25C, CDC45, CDC6, CDCA5, CDCA7, CDH13, CDK1, CDKN2D, CDKN3, CDO1, CDS1, CEACAM6, CEBPG, CEL, CELA3A, CELSR1, CENPE, CENPF, CERT1, CFL1, CHEK1, CHRM3, CHRNA7, CHST9, CILP, CIRBP, CIT, CITED2, CKLF, CKS1B, CKS2, CLEC3B, CLIC1, CLIC3, COL10A1, COL11A1, COL12A1, COL17A1, COL4A3, COL5A2, COL7A1, CORIN, CORO2A, CPA1, CPA2, CRIP1, CTNND2, CTRC, CTRL, CTSG, CUZD1, CX3CR1, CXCL12, CXCL5, CYCS, DCLK1, DHRS2, DIRAS3, DKK3, DLGAP5, DLK1, DMBT1, DMD, DNAJB1, DSCAML1, DST, DTNA, DUOX2, DUSP10, DUSP4, ECE2, ECM1, ECT2, EDARADD, EDNRB, EEF1A1, EFNA5, EFNB2, EGF, EHF, EIF5A2, ELAVL4, ELF3, ELMO1, ELN, EMCN, ENO1, ENPP1, EPHA2, EPHA4, ERBB4, ERN2, ERO1A, ESRRG, EVL, EXOSC7, EZH2, EZR, F11R, F2RL1, F5, F8, FEN1, FGF12, FGFR1, FLNB, FLT3, FOLR1, FOXF1, FOXF2, FSCN1, FUT2, FXYD3, FZD5, GATA4, GC, GCNT1, GCNT3, GDA, GFUS, GHR, GJB2, GKAP1, GLRX2, GMFB, GMNN, GNA15, GNG7, GPR35, GPRC5A, GPSM2, GRB10, GRB14, GRK3, GTPBP4, GUCA1C, GUCY1A1, HDGF, HELLS, HMGA1, HMGA2, HMGCR, HNRNPF, HOMER2, HOXA10, HOXB5, HOXC6, HPGD, HRH1, HSPA1B, HSPH1, HTATIP2, IAPP, ID1, ID4, IER3, IFI6, IGF1, IGF2, IGF2BP2, IGF2BP3, IGFBP1, IGFBP3, IL1A, IL1RAP, IL7, IMPA2, INHBA, INPP4B, INS, IPCEF1, IRAG2, IRS1, ISG15, ISG20, ITGA2, ITPR3, IVNS1ABP, KCNAB1, KCNH2, KCNK1, KCNK17, KCNK3, KCNN4, KIF11, KIF15, KIF1A, KIF20A, KIF23, KIF2C, KIF4A, KLF3, KLF4, KLF5, KLF7, KLKB1, KNTC1, KRT15, KRT17, KRT19, LAMA3, LAMB3, LAMC2, LDLR, LGALS3BP, LIFR, LIMA1, LOXL2, LRP8, LRRFIP1, LSR, LY6E, LY75, MAD2L1, MADCAM1, MAFF, MAP2K4, MAP4K4, MAPK6, MAPK8IP2, MGAT4A, MGLL, MKI67, MKNK1, MMP1, MMP11, MMP12, MMRN1, MPZL1, MPZL2, MST1R, MT1X, MUC20, MVP, MXD1, NAP1L2, NDC80, NDRG1, NEK2, NET1, NEURL1, NFE2L3, NKX2-2, NMU, NOX4, NPC1, NPHS1, NPR3, NPTX1, NQO1, NR1I2, NR5A2, NRCAM, NRTN, NSD2, NT5E, NTRK2, NUSAP1, OAS1, OAS3, OLFM1, OPRL1, P2RX1, PABPC4, PAICS, PAIP2B, PAK1, PARD6B, PAX6, PBX1, PBX3, PCDH1, PCDHB5, PCP4, PCSK1, PCSK2, PCSK6, PDCD4, PDIA2, PDPN, PDZK1, PHGDH, PITX1, PLA2G1B, PLAT, PLAU, PLAUR, PLEK2, PLOD2, PMAIP1, PNP, POLE2, PPARG, PRC1, PRDX4, PRKAR2B, PRKCI, PRKCQ, PRSS2, PRSS3, PSMD14, PTGER3, PTN, PTPN12, PTPRH, PTPRR, PTTG1, QSOX1, RAB26, RAB3GAP2, RAC1, RACGAP1, RALA, RAMP3, RASD1, RBPJL, REEP1, REG1B, RGN, RNASEH2A, RND3, RPH3AL, RPS14, RRAS, RTN1, RUNX2, S100A11, S100A6, SCG5, SCN4B, SCTR, SEC23A, SEC63, SELENOP, SERPINI1, SESN1, SFN, SFTPD, SGK1, SH3GL2, SIX1, SLBP, SLC16A1, SLC16A3, SLC16A4, SLC16A7, SLC1A2, SLC1A5, SLC20A1, SLC2A1, SLC35A2, SLC43A1, SLC7A2, SLCO2A1, SLIT3, SMC4, SNRPN, SOCS2, SST, ST8SIA3, STC1, STEAP2, STIL, STS, STX1A, SYTL2, TACSTD2, TAGLN3, TCF19, TCF7, TCF7L2, TCN1, TEK, TEP1, TFAP2A, TFDP1, TGFA, TGFB3, TGFBI, TGFBR3, TGIF1, THBS4, TK1, TLL1, TLR7, TM4SF5, TNFRSF10A, TNFRSF10D, TNFRSF11B, TNFRSF6B, TNIK, TNXB, TOP2A, TP53I11, TPST2, TPX2, TRAF4, TRAK1, TRHDE, TRIM15, TRIM29, TRIP13, TSPAN7, TSPAN8, TTK, TTN, TXN, TYMS, UBE2C, UBE2K, UGT1A6, UGT1A9, UGT2B15, UGT8, UHRF1, USH1C, VAV3, VCAN, VCL, VDR, VEGFA, VLDLR, WFDC2, WNT5A, XRCC4, YWHAZ, ZBTB16, ZNF367, ZWINT
Column: bjc2017165x1.xls-biological_process_detail-Unnamed_1
Caption: Click here for additional data file

Genes (483): ABAT, ABCA3, ABCC6, ACAT1, ACKR1, ACOT7, ACTN1, ACTR2, ADAM8, ADAM9, ADAMTS5, ADGRF1, ADGRG6, ADM, ADORA2B, AGFG1, AHSA1, AIF1L, AKAP7, ALB, ALDH1A1, AMY2A, ANG, ANGPT2, ANGPTL1, ANGPTL2, ANLN, ANP32E, ANPEP, ANXA2, APLP1, APLP2, APOL1, APPL1, AQP1, AQP5, AQP8, AREG, ARFIP2, ARL4C, AS3MT, ASPH, ATP1B1, ATXN7, AURKA, B3GNT3, B4GALT4, BACE1, BARD1, BCL10, BIRC5, BNIP3, BRCA1, BUB1, BUB1B, BZW1, C19orf33, C1GALT1, C5, C7, CA4, CA9, CACNB2, CADPS, CALU, CAMK1D, CASK, CBS, CBX3, CCDC8, CCL14, CCL15, CCL20, CCNA2, CCNB1, CCNB2, CD164, CD1D, CD36, CD37, CD46, CD55, CDC20, CDC45, CDC6, CDCA5, CDCA7, CDH13, CDH23, CDK1, CDKN2D, CDO1, CEACAM1, CEACAM5, CEACAM6, CEBPG, CEL, CELA2B, CELSR1, CEMIP2, CENPA, CENPE, CENPF, CFL1, CHEK1, CHRM3, CHRNA7, CITED2, CKLF, CKMT1A, CLDN12, CLDN18, CLDN4, CLEC10A, CLIC1, CLIC3, COL10A1, COL11A1, COL17A1, COL4A3, COL5A2, COL7A1, CORIN, COXFA4L3, CP, CPA1, CPD, CRIP1, CTNND2, CTRL, CTSE, CUZD1, CX3CR1, CYCS, CYP2C9, DCLK1, DCUN1D4, DHRS2, DKK1, DKK3, DLG2, DLGAP5, DLK1, DMBT1, DMD, DNASE1, DST, DUSP10, DUSP4, DZIP1, ECE2, ECI2, ECM1, EDNRB, EEF1A1, EFNA1, EFNA5, EFNB1, EFNB2, EGF, ELMO1, EMCN, ENPP1, EPB41L4B, EPCAM, EPHA2, EPHA4, ERBB4, ERO1A, ERO1B, EVL, EXOSC7, EZH2, EZR, F11R, F2RL1, FABP4, FAM107A, FBLN1, FBLN5, FCER1A, FCN3, FEN1, FGF12, FGFR1, FGL1, FHL2, FLNB, FLT3, FN1, FOLR1, FOXF1, FOXF2, FSCN1, FUT2, FUT3, FXYD3, FXYD5, FZD5, GALNT3, GAS2, GATM, GCNT1, GCNT3, GHR, GINS1, GIPC1, GJB2, GKAP1, GLRX2, GLS2, GNA15, GOLM1, GPHA2, GPR35, GPRC5A, GPX2, GRB10, GTPBP4, GUCY1A1, H2AX, HDGF, HELLS, HMGA1, HMGCR, HMGCS1, HNRNPF, HPGD, HPN, HRH1, HS3ST1, HSPA1B, HSPH1, HTATIP2, IAPP, IDH1, IDH2, IDI1, IFI6, IGF2BP2, IGF2BP3, IGFBP1, IGFBP3, IL1A, IL1RAP, IL1RN, IL7, INHBA, IRAG2, IRS1, ISG20, ITGA1, ITGA2, ITGA3, ITGB1, ITGB4, ITGB6, ITPR3, IVNS1ABP, JUP, KCNH2, KCNJ8, KCNK1, KCNK3, KCNMA1, KCNN4, KIF11, KIF15, KIF20A, KIF23, KIF2C, KIF4A, KLHL7, KLK10, KLK6, KNL1, KNTC1, KRT15, KRT17, KRT19, LAMA3, LDHA, LDLR, LGALS3, LGALS3BP, LGALS4, LGALS8, LIFR, LIMA1, LMO7, LOXL2, LRRFIP1, LSR, LY6E, LY75, LYAR, MAD2L1, MADCAM1, MALL, MAPK8IP2, MET, MMP11, MPZL1, MPZL2, MRPL42, MST1R, MUC1, MUC20, MUC4, MVP, MXD1, MYOF, NANOS1, NAP1L2, NCAM1, NDC80, NECTIN2, NEK2, NFIA, NFIB, NGFR, NOL4, NOX4, NPC1, NPHS1, NPR3, NQO1, NR5A2, NT5E, NTRK2, NUCB2, NUFIP2, OAS1, OAS3, OASL, OGN, OIP5, OPRL1, P2RX1, P4HA1, PABPC4, PAK1, PARD6B, PBX1, PBX3, PCDH1, PCDH7, PCP4, PCSK1N, PCSK2, PDCD4, PDE4D, PDIA2, PDK4, PDPN, PGM5, PHYHIPL, PI3, PLAUR, PLOD2, PMAIP1, PNLIPRP1, PNLIPRP2, PRC1, PRKCI, PRRG1, PRSS2, PRSS3, PSCA, PSMD14, PSMD7, PTGER3, PTGES, PTGS2, PTN, PTPN12, PTPRH, PTPRS, PTTG1, PVR, QSOX1, RAB26, RAB3GAP2, RACGAP1, RAMP3, REEP1, RGN, RPH3AL, RTN1, S100A11, S100A6, S100P, SARDH, SCG5, SCN4B, SCTR, SDC1, SDCBP2, SDHD, SEC23A, SEC63, SELP, SESN1, SFN, SFTPD, SLBP, SLC12A2, SLC16A1, SLC16A3, SLC16A4, SLC16A7, SLC1A2, SLC1A5, SLC20A1, SLC25A27, SLC2A1, SLC43A1, SLC4A4, SLC5A3, SLC7A11, SLC7A2, SLC9A2, SLCO2A1, SLIT3, SMC4, SNRPN, SORBS2, SPINT2, SRPX, SS18, SST, STEAP1, STEAP2, STS, SULT1C2, SYNGR1, SYTL2, TACSTD2, TEK, TEP1, TFAP2A, TFF3, TFRC, TGFBI, TGFBR3, THBS4, TM4SF1, TM4SF5, TNFRSF11B, TNFRSF6B, TNXB, TOP2A, TPST2, TPX2, TRAF4, TRAK1, TRHDE, TRIP13, TRPV6, TSPAN1, TSPAN15, TSPAN7, TSPAN8, TTK, TTN, TUFT1, UGT1A4, USH1C, VASP, VCAN, VCL, VEGFA, VILL, VLDLR, VSIG2, WFDC2, WNT5A, XRCC4, YWHAZ, ZBTB16, ZNF367, ZNF43, ZWINT
Column: bjc2017165x1.xls-cellular_component_detail-Unnamed_1
Caption: Click here for additional data file

Genes (361): ABAT, ABCA3, ABCA8, ABCC6, ABCC8, ABCC9, ACADL, ACTN1, ADAM15, ADAM9, ADAMTS5, ADGRF1, ADGRG6, ADH1B, AHSA1, ALDH1A1, ALDH3B1, AMHR2, ANG, ANGPT2, ANGPTL1, ANGPTL2, ANLN, ANP32E, ANPEP, ANXA10, ANXA2, AOX1, APOBEC1, APOL1, APOL2, AQP1, AQP5, AQP8, AREG, ARFIP2, ARHGAP27, ASPH, ATP1B1, ATP2A3, BACE1, BARD1, BCL10, BIRC5, BMP4, BNIP3, BPNT1, BRCA1, BRSK2, C3, C5, CACNB2, CALU, CAMK2N1, CAPN5, CAPN6, CAPN9, CASK, CBLC, CCL15, CCL20, CCL21, CD1D, CD46, CDC6, CDK1, CDKN2D, CDKN3, CDO1, CDS1, CEBPG, CELA2B, CELA3A, CENPF, CERT1, CGN, CHRM3, CHRNA7, CILP, CIT, CKLF, CKMT1A, CLDN12, CLDN18, CLDN4, CLEC10A, COL4A3, CORIN, CP, CPA1, CPA2, CPB1, CPD, CRIP1, CST1, CTRC, CTSE, CTSG, CXCL12, CXCL5, CYB5A, CYCS, CYP2C18, DHRS2, DIO2, DKK1, DLG2, DLGAP5, DMBT1, DMD, DPP4, DSCAML1, DST, DUOX2, DUSP4, ECE2, EEF1A1, EFNA1, EFNA5, EFNB1, EFNB2, EGF, ELMO1, EMCN, ERBB4, ERN2, ETNK1, EVL, EXOSC7, EZR, F11, F2RL1, FBLN5, FCN3, FEN1, FGF12, FGFR1, FLT3, FMO1, FOLR1, FXYD2, FXYD3, FXYD5, FZD5, GBP2, GC, GDA, GFUS, GHR, GIPC1, GLRX2, GMFB, GPD2, GPSM2, GPX2, GTPBP4, GUCA1C, GUCY1A1, HDGF, HK1, HK2, HMGA1, HPGD, HRH1, IDH1, IGF1, IGF2, IGFBP3, IL1RN, IL7, IMPA2, INHBA, INPP4B, INS, IPCEF1, IRS1, ISG20, ITGA2, ITGB1, ITPR3, JUP, KCNH2, KCNK1, KCNK17, KCNK3, KCNN4, KLF7, KLK1, KLKB1, KYNU, LDHA, LDLR, LGALS3, LGALS3BP, LGALS4, LGALS8, LIFR, LIMA1, LOXL2, LRP8, LY75, MAP4K4, MAPK6, MAPK8IP2, MET, MGLL, MKNK1, MMP1, MMP11, MMP12, MMP28, MST1R, MT1X, MUC4, NECTIN2, NEK2, NET1, NMU, NOX4, NPC1, NPR3, NQO1, NRCAM, NT5E, NUCB2, OASL, P2RX1, P4HA1, PAICS, PAK1, PCSK1N, PCSK2, PCSK6, PDE3B, PDE4D, PDK4, PDPN, PFKFB3, PFKP, PGK1, PHGDH, PI3, PLA2G1B, PLOD2, PLS1, PNLIP, PNLIPRP1, PNLIPRP2, POLE2, PON2, PPP1R1A, PRDX4, PRKAR2B, PRKCI, PRSS1, PRSS2, PRSS3, PTGER3, PTN, PTPN12, PTPRH, PTPRR, PTPRS, PVR, QSOX1, RAB25, RAB26, RAB3GAP2, RACGAP1, RALA, RDH10, REEP1, RGN, RNASE1, RNASEH2A, RND3, RPH3AL, S100A11, S100A4, S100A6, S100P, SARDH, SCD, SCG5, SCN4B, SCTR, SDCBP2, SDHD, SEC63, SERPINI1, SERPINI2, SFN, SFTPD, SGK1, SH3GL2, SLC12A2, SLC16A1, SLC16A4, SLC16A7, SLC1A2, SLC1A5, SLC20A1, SLC2A1, SLC35A2, SLC43A1, SLC4A4, SLC5A3, SLC6A14, SLC6A6, SLC6A8, SLC7A11, SLC7A2, SLC9A2, SLCO2A1, SMC4, SNRPN, SOCS2, SORBS2, SPINT2, SST, STC1, STEAP1, STS, SULF1, TACSTD2, TEK, TEP1, TFAP2A, TGFA, TGFB3, TGFBI, TGFBR3, THBS2, THBS4, TJP2, TK1, TNFRSF10A, TNFRSF10D, TNFRSF11B, TNFRSF6B, TNIK, TNXB, TOP2A, TPX2, TRHDE, TRIP13, TRPV6, TTK, TTN, TXN, USP2, VAV3, VCAN, VCL, VDR, VEGFA, VLDLR, WNT5A, XDH, YOD1, ZBTB16
Column: bjc2017165x1.xls-molecular_function_detail-Unnamed_1
Caption: Click here for additional data file

Paper: PMC5520515
